Paper: PMC12498446
Gene lists read by software from the paper's tables and supplementary files (Rummagene). Names were converted to human gene symbols, whatever the organism studied; row order is not kept.

Column: 13020_2025_1219_MOESM1_ESM.docx-1-Target_gene
Genes (61): ACHE ADH1A ADH1B ADH1C ADRA1A ADRA1B ADRA1D ADRA2A ADRA2C ADRB1 ADRB2 AR BCL2 CALM1 CCNB1 CDKN1A CHRM1 CHRM2 CHRM3 CHRNA2 CHRNA7 CTRB1 DPP4 EIF6 F10 F2 GABRA1 GABRA2 GABRA3 GABRA4 GABRA5 GABRA6 GRM2 HSP90AA1 HTR2A HTR3A KCNH2 LTA4H LYZ MAOA MAOB NCOA1 NCOA2 NR3C1 NR3C2 PDE3A PGR PRKACA PRSS3 PTGS1 PTGS2 RB1 RHOA RUNX1T1 RXRA SCN5A SLC6A2 SLC6A3 SLC6A4 TEP1 TP53
